Paper: PMC10997786
Gene lists read by software from the paper's tables and supplementary files (Rummagene). Names were converted to human gene symbols, whatever the organism studied; row order is not kept.

Column: 41540_2024_364_MOESM2_ESM.xlsx-S3-Unnamed_2
Genes (140): ARSA, PARP12, IFI44, RPS17, RPS21, POLRMT, BASP1, NR4A2, C9orf85, ISG20, BCR, MTCL2, UBE3C, VWA5A, IFI16, CDK9, SPAG7, LGALS9, ICAM2, HSPB1, ZNF486, RPGR, HSPBP1, ZMYM3, RPL27, LMTK2, CTAGE1, ZFYVE26, USP18, HBEGF, ZC3H14, SUCLG2, ZNF22, RPL3, CLPTM1L, FNTB, IRF7, RIPOR3, ZNF549, VPS13B, TC2N, RPL4, EEF2, SLC4A1, RPL7, RPL34, LTB, CDK6, PPP1R3B, TMOD1, IFI44L, SELENBP1, CWC22, TANC2, OAS3, NDUFB9, SIAH2, RPL27A, ZNF326, REV1, RPS3A, EEPD1, SSR2, MX1, RPL39, SHISA5, PLEKHA2, TYMP, RPS28, GPC2, IFIT3, EIF2AK2, CYSTM1, DUSP6, MX2, AHR, CMPK2, CCNI, RHOG, PTGIS, PPP1R15A, PARP10, OAS2, ABCA6, SIPA1L3, AHSP, ALKBH3, NBPF3, WIPF1, RPS27, RPS6, NDUFB7, RPS8, UHMK1, RPS15A, EHD4, RPP40, CX3CR1, PTAFR, DDX60L, DNAJC27, TNFRSF13C, PARP9, ZNF114, ANAPC13, RPLP2, RPS23, SLC31A1, XAF1, NETO1, KIF1B, SMG5, CALU, OASL, HNRNPK, RSAD2, HERC3, ARL6IP5, TBX19, TWSG1, MVB12A, EPSTI1, PAWR, INPP1, ISG15, RPL30, IFIT1, EIF3H, GRN, TPT1, IFI6, LY6E, BAG2, VNN2, NAXE, BLNK, MAN1C1, IFI27, WDPCP, ZNF439
